Paper: PMC7953429
Gene lists read by software from the paper's tables and supplementary files (Rummagene). Names were converted to human gene symbols, whatever the organism studied; row order is not kept.

Column: v1.xml-Table_1-Gene_Symbol
Genes (6): AKR1C1, AKR1C2, AKR1C4, CYP2A13, CYP2A6, CYP2B6

Column: v1.xml-Table_2-Gene_Symbol
Genes (47): AADAC, ADH1C, ADH7, ALDH1A1, ALDH1A3, ALDH3A1, ALDH3B1, ALDH3B2, ALDH4A1, ALDH5A1, ALDH7A1, ALDH8A1, CYP1A1, CYP1B1, CYP21A2, CYP26A1, CYP26B1, CYP26C1, CYP27A1, CYP27B1, CYP2A13, CYP2B6, CYP2C18, CYP2C19, CYP2C8, CYP2C9, CYP2D6, CYP2F1, CYP2R1, CYP2S1, CYP2W1, CYP4B1, CYP4F11, CYP4F12, CYP4F2, CYP4F3, CYP7B1, DPYD, FMO2, FMO3, FMO4, FMO5, MAOB, PTGS1, PTGS2, UCHL1, XDH
